Paper: PMC10942353 (part 5 of 9)
Source: Rummagene, which extracts columns of genes from supplementary tables. Genes are given as human symbols even where the study used another organism, and not in the table's order.

Column: media-2.xlsx-ING1-TABLE_S2K
Genes (1212): AASDH, AATF, ABCF1, ABHD14B, ACAA2, ACADM, ACADSB, ACAT1, ACAT2, ACBD3, ACIN1, ACLY, ACO2, ACOT1, ACOT8, ACTA2, ACTB, ACTC1, ACTL6A, ACTN1, ACTN4, ACTR1A, ACTR1B, ACTR2, ADAMTSL2, ADD1, ADISSP, ADNP, ADSS2, AFF4, AHCYL1, AHCYL2, AHNAK, AIDA, AIFM1, AIMP1, AIP, AK2, AKAP12, AKAP17A, ALDH18A1, ALDH1B1, ALDH2, ALDH7A1, ALDOA, ANP32A, ANP32B, ANP32E, ANXA2, ANXA5, ANXA6, AP3B1, AP3D1, AP3M1, AP3S1, APBA1, APIP, APRT, AQR, ARF1, ARF5, ARFIP2, ARG1, ARID4A, ARID4B, ARK2N, ARL1, ARL2, ARL6IP4, ASAH1, ASNS, ATE1, ATG16L1, ATIC, ATP2A2, ATP5F1A, ATP5F1B, ATP5F1C, ATP5IF1, ATP5PD, ATP6V1B1, ATRX, ATXN2, BAG2, BAHCC1, BASP1, BAX, BBX, BCCIP, BCKDHA, BCLAF1, BLOC1S3, BOLA2B, BOP1, BRD2, BRD3, BRD3OS, BRD4, BRMS1, BRMS1L, BRPF1, BTF3, BTF3L4, BUD13, BZW2, C11orf58, C12orf43, C12orf57, C1QBP, C1orf226, C1orf35, C1orf52, C2orf68, C3, CACTIN, CACYBP, CAD, CALM2, CALML5, CALR, CALU, CAMSAP3, CAND1, CANX, CAPNS1, CAPZA1, CAPZA2, CAPZB, CARHSP1, CASK, CBLL1, CBR1, CBX1, CBX2, CBX3, CBX4, CBX5, CC2D1A, CC2D2B, CCAR1, CCAR2, CCDC112, CCDC43, CCNK, CCNT1, CCT2, CCT3, CCT4, CCT5, CCT6A, CCT7, CCT8, CDC37, CDC42BPA, CDK1, CDK11B, CDK12, CDK5, CDV3, CEBPZ, CENPF, CETN2, CFAP20, CFDP1, CFL1, CHCHD4, CHD1, CHD4, CHD8, CHTOP, CIRBP, CIRSR, CIZ1, CKB, CKMT1A, CLASP2, CLASRP, CLINT1, CLNS1A, CLPX, CLTA, CLTB, CLTC, CNBP, CNP, COA6, COIL, COMMD3-BMI1, COPB1, COQ5, CORO1B, CORO7, COXFA4, CPNE3, CPSF1, CPSF2, CPSF3, CPSF4, CPSF6, CPSF7, CPVL, CREB5, CREBBP, CRKL, CS, CSE1L, CSNK2A1, CSNK2A2, CSNK2B, CSTB, CSTF2, CTH, CTNND1, CTPS1, CTSB, CTSC, CTTN, CUL4A, CUL4B, CUTA, CWC15, CWC27, CWF19L2, CYB5R1, DARS1, DBN1, DCAF16, DCAF6, DCAF7, DCD, DCP1A, DCP2, DCTN2, DCTPP1, DCXR, DDB1, DDX1, DDX10, DDX17, DDX19B, DDX24, DDX39B, DDX3X, DDX41, DDX42, DDX46, DDX54, DEK, DENR, DFFA, DGKZ, DHX15, DHX16, DHX38, DHX8, DHX9, DIDO1, DIMT1, DIP2A, DKC1, DLAT, DLD, DLST, DNAJA1, DNAJA2, DNAJB11, DNAJB6, DNAJC10, DNAJC21, DNAJC8, DNAJC9, DPF2, DPY30, DPYSL2, DR1, DRAP1, DROSHA, DSG1, DSG2, DSP, DTD1, DUT, DVL2, DVL3, DYNC1H1, DYNC1I2, DYNC1LI1, DYNC1LI2, DYNLL1, DYNLL2, DYNLRB1, ECH1, ECHDC1, ECHS1, ECI1, EDEM3, EDF1, EED, EEF1A1, EEF1A2, EEF1B2, EEF1D, EEF1E1, EEF1G, EEF2, EFTUD2, EIF1, EIF1AD, EIF1AX, EIF2B5, EIF2S1, EIF2S2, EIF3A, EIF3B, EIF3C, EIF3D, EIF3E, EIF3F, EIF3G, EIF3H, EIF3I, EIF3K, EIF3L, EIF3M, EIF4A1, EIF4A2, EIF4A3, EIF4B, EIF4EBP1, EIF4H, EIF5, EIF5A, EIF5B, ELAVL1, ELL, ELOA, ELOB, ELOC, ELOF1, EMD, ENAH, ENO1, ENO2, EPB41L2, EPRS1, ERC1, ERCC1, ERH, ERICH1, ERP29, ERP44, ESD, ESF1, ETFA, EXOC5, EZR, FAHD2A, FAM120A, FAM133B, FAM50A, FARSB, FASN, FBL, FBN1, FBN2, FBXO22, FBXO3, FH, FIP1L1, FKBP4, FLNA, FLNB, FMR1, FOXK1, FOXK2, FRA10AC1, FTSJ3, FUBP1, FUBP3, FUCA1, FUCA2, FUS, FXR1, GAA, GALK1, GANAB, GAPDH, GART, GATA6, GATAD2B, GCFC2, GCN1, GDI2, GGCT, GGH, GIGYF2, GLA, GLO1, GLOD4, GLUD1, GLYR1, GM2A, GNAS, GNB1, GNB2, GNL1, GOLGB1, GOT1, GOT2, GPALPP1, GPATCH1, GPATCH2, GPATCH8, GPI, GPKOW, GPRASP2, GPX1, GPX4, GRHPR, GRN, GRWD1, GSN, GSPT1, GSR, GSTO1, GSTP1, GTF2A1, GTF2E2, GTF2F1, GTF2F2, GYG1, H1-10, H1-2, H2AC11, H2AC18, H2AC6, H2AX, H2AZ1, H2BC17, H2BC18, H3-3B, H3C14, H3C7, H4C16, HACD3, HADH, HADHA, HADHB, HAGH, HAX1, HBP1, HDAC1, HDAC2, HDGF, HDGFL2, HDGFL3, HELZ, HEXA, HEXB, HEXIM1, HIBADH, HINT1, HIRIP3, HMGA1, HMGA2, HMGB1, HMGB2, HMGB3, HMGN5, HMGXB4, HNRNPA0, HNRNPA1, HNRNPA2B1, HNRNPA3, HNRNPAB, HNRNPC, HNRNPD, HNRNPDL, HNRNPF, HNRNPH2, HNRNPH3, HNRNPK, HNRNPLL, HNRNPM, HNRNPU, HNRNPUL1, HP1BP3, HPRT1, HSBP1, HSD17B10, HSP90AA1, HSP90AB1, HSP90B1, HSPA1B, HSPA2, HSPA4, HSPA4L, HSPA6, HSPA8, HSPA9, HSPB1, HSPD1, HSPE1, HTATSF1, HYOU1, IAH1, IARS1, IARS2, IBA57, IDH3A, IFRD1, ILF3, IMPDH2, INA, ING1, ING2, INTS3, IPO5, IPO7, IRAK1, IRS4, ISOC2, JMJD6, JPT1, JUP, KARS1, KAT7, KATNB1, KCMF1, KCTD15, KDM3B, KHSRP, KLHDC4, KPNA2, KPNA3, KPNA6, KPNB1, KPRP, KRI1, KTN1, LARS1, LBR, LCP1, LDHA, LDHB, LENG8, LGALS3BP, LGMN, LIMK2, LKAAEAR1, LMAN2, LMNB1, LOC102724023, LOC102724594, LRPPRC, LRRC47, LSG1, LSM14A, LTA4H, LTV1, LUC7L, LUC7L2, LUC7L3, LYPLAL1, MACROD1, MAGOH, MANF, MAP1B, MAP4, MAPRE1, MARCKS, MAT2A, MAX, MCCC2, MCM2, MCM3, MCM4, MCM5, MCM6, MCM7, MCTS1, MDH1, MDH2, MEAF6, MED1, MED4, METTL3, MFAP1, MGST1, MIER1, MIF, MLLT11, MMP24OS, MMS19, MOGS, MRFAP1, MRPL46, MRPS35, MRTO4, MSH2, MSH6, MSI1, MSI2, MSN, MSRB2, MTHFD1, MTHFD2, MTPN, MTREX, MXI1, MYH10, MYH11, MYH14, MYH9, MYL12A, MYL12B, MYL6, MYL6B, MYO19, MYO1B, MYO1C, MYO1D, MYO1E, MYO5A, MYO6, MYT1, NAA10, NAA15, NACA, NACA2, NAF1, NAMPT, NAP1L1, NASP, NCBP1, NCBP2, NCBP3, NCOA5, NDUFA5, NDUFA8, NDUFS2, NDUFS3, NEFL, NEFM, NELFB, NELFCD, NELFE, NHERF1, NIPSNAP1, NIPSNAP2, NIT1, NKAP, NKAPD1, NKTR, NME1, NME1-NME2, NMT1, NOC3L, NOC4L, NOL10, NOLC1, NONO, NOP10, NOP56, NOP58, NOPCHAP1, NPM1, NPM3, NRDE2, NSF, NSRP1, NSUN2, NT5DC2, NTPCR, NUBP2, NUCKS1, NUCLEOLIN, NUDC, NUDT21, NUDT5, NUFIP2, NUMA1, NUP133, NUP160, NUP188, NUP210, NUP93, OAT, OCLN, OLA1, P3H1, P4HA1, P4HA2, P4HB, PA2G4, PABIR2, PABPC1, PABPC4, PACSIN2, PAGR1, PALLD, PAPOLA, PAPSS1, PARK7, PARP1, PARS2, PAWR, PAXBP1, PCBP1, PCBP2, PCBP3, PCID2, PCMT1, PCNA, PDAP1, PDCD10, PDCD4, PDCD5, PDCD6, PDHB, PDIA3, PDIA4, PDIA6, PDK3, PDS5B, PEBP1, PEG10, PELO, PEPD, PES1, PEX19, PFAS, PFDN6, PFKL, PFKP, PFN1, PFN2, PGAM1, PGD, PGK1, PGRMC1, PHAX, PHB2, PHF23, PHF5A, PHF6, PHGDH, PIH1D1, PIN1, PIP4K2A, PIP4K2B, PITHD1, PKM, PKP2, PLD3, PLEC, PLOD1, PLOD3, PLS3, PM20D2, PNN, PNP, POLD2, POLD3, POLDIP2, POLE3, POLR1F, POLR2A, POLR2E, PPA1, PPA2, PPAN-P2RY11, PPIA, PPIB, PPIF, PPIG, PPIH, PPIL3, PPIL4, PPM1G, PPP1CB, PPP1R11, PPP1R12A, PPP1R7, PPP1R8, PPP2CA, PPP2R1A, PPP2R2A, PPT1, PQBP1, PRDX1, PRDX2, PRDX3, PRDX4, PRDX5, PRDX6, PRKAR2A, PRKCSH, PRKDC, PRKRIP1, PRMT1, PRMT5, PRP4K, PRPF38A, PRPF38B, PRPF40A, PRPF6, PRPF8, PRPS1, PRPSAP2, PRRC2A, PSAP, PSAT1, PSIP1, PSMA1, PSMA2, PSMA3, PSMA5, PSMA7, PSMB6, PSMC1, PSMC2, PSMC3, PSMC4, PSMC6, PSMD10, PSMD11, PSMD14, PSMD2, PSME3, PSME3IP1, PSPC1, PTBP1, PTGES2, PTGES3, PTMA, PTPN11, PUF60, PUS1, PYCR1, RABL6, RACK1, RAD23A, RAD23B, RAD50, RAE1, RAN, RANBP1, RANBP3, RARS1, RAVER1, RBBP4, RBBP6, RBBP7, RBFA, RBM10, RBM12, RBM14, RBM14-RBM4, RBM15, RBM17, RBM19, RBM22, RBM23, RBM25, RBM26, RBM27, RBM3, RBM39, RBM4B, RBM8A, RBMX, RBMX2, RCC2, RCCD1, RCN1, RCN2, RDX, REPS1, RFC5, RIF1, RING1, RIOK1, RIOK2, RIOX1, RNASET2, RNF113A, RNF2, RNF41, RNPS1, RO60, RP9, RPA1, RPA2, RPA3, RPL10, RPL12, RPL13, RPL14, RPL17-C18orf32, RPL18A, RPL19, RPL21, RPL22, RPL22L1, RPL23, RPL23A, RPL24, RPL26, RPL29, RPL3, RPL38, RPL39, RPL5, RPLP0, RPLP1, RPLP2, RPN2, RPS11, RPS12, RPS13, RPS2, RPS21, RPS28, RPS3, RPS3A, RPS4X, RPS6KA1, RPS6KA3, RPSA, RREB1, RRM1, RRP1, RRP1B, RSRC1, RSRC2, RTCA, RTF1, RUVBL1, RUVBL2, RYBP, S100A11, S100A7, S100A9, SACK1E, SACK1G, SAE1, SAFB, SALL2, SAP130, SAP30, SAP30BP, SAP30L, SART1, SART3, SBNO1, SCAF4, SCAF8, SCLT1, SCOC, SDAD1, SDE2, SDF4, SDHA, SEC23A, SEC24C, SEC63, SELENOH, SERBP1, SERPINH1, SET, SETD7, SF3B2, SF3B3, SF3B4, SFPQ, SFSWAP, SGF29, SHMT2, SIN3A, SIN3B, SINHCAF, SKIC8, SKP1, SLBP, SLC25A3, SLC25A5, SLC25A6, SLC3A2, SLIT2, SLU7, SMARCA5, SMARCB1, SMARCC1, SMARCC2, SMARCD1, SMARCD2, SMARCE1, SMC3, SMC4, SMG6, SMN2, SNIP1, SNRNP200, SNRNP27, SNRNP40, SNRNP70, SNRPA, SNRPC, SNRPD1, SNRPD2, SNRPD3, SNRPE, SNRPF, SNRPG, SNRPN, SNW1, SOD1, SON, SPTAN1, SPTBN1, SREK1, SREK1IP1, SRP9, SRPK1, SRRM1, SRRM2, SRRT, SRSF1, SRSF10, SRSF2, SRSF3, SRSF4, SRSF5, SRSF6, SRSF7, SRSF9, SS18, SSB, SSBP1, SSRP1, ST13, STEEP1, STIP1, STK24, STK26, STMN1, STOML2, STRAP, STRN3, SUB1, SUCLA2, SUCLG1, SUDS3, SULT1A1, SUMO2, SUPT16H, SUPT4H1, SUPT5H, SUPT6H, SYNCRIP, TACO1, TAF10, TAF15, TAF2, TAF4, TAF8, TAF9, TAOK2, TARDBP, TBC1D10B, TCEAL1, TCEAL2, TCOF1, TCP1, TDP1, TFAM, TFIP11, TFPT, THOC2, THOC5, THRAP3, TIA1, TIMM13, TIMM44, TIMM50, TJP1, TKT, TMA16, TMEM165, TMEM222, TMLHE, TMOD1, TMOD2, TMOD3, TMPO, TMX1, TNIK, TNRC18, TOM1, TOP1, TOP2A, TOP2B, TP53BP1, TPI1, TPM1, TPM3, TPM4, TPP1, TPR, TRA2A, TRA2B, TRAP1, TRAPPC4, TRIM28, TRIP13, TRIP6, TRIR, TRMT10A, TRMT112, TSR1, TSR2, TSR3, TSSC4, TTC14, TTI1, TUBA1A, TUBA1B, TUBA1C, TUBA8, TUBAL3, TUBB, TUBB2A, TUBB2B, TUBB3, TUBB4A, TUBB4B, TUBB6, TUBB8, TUBG1, TUFM, TXN, TXNRD1, U2AF2, U2SURP, UBA2, UBAP2L, UBE2E1, UBE2E2, UBE2L3, UBE2N, UBE2O, UBE2Z, UBP1, UBQLN2, UBTF, UGGT1, USP11, USP5, USP9X, UTP25, VAT1, VBP1, VCL, VCP, VIM, VPS4A, VRK3, WARS1, WBP11, WBP4, WDR12, WDR33, WDR44, WDR70, WDR77, WDR82, WNT7B, WRNIP1, WTAP, XPO1, XRCC1, XRCC5, XRCC6, XRN2, YARS1, YBX1, YBX3, YLPM1, YPEL5, YTHDC1, YTHDF2, YWHAB, YWHAE, YWHAG, YWHAH, YWHAQ, YWHAZ, ZC3H13, ZC3H18, ZC3H4, ZCCHC17, ZNF207, ZNF24, ZNF263, ZNF326, ZNF512, ZNF568, ZNF672, ZNF768, ZRANB2, ZYX

Column: media-2.xlsx-ING2-TABLE_S2L
Genes (1363): AARS1, AASDH, AATF, ABCF1, ABHD14B, ABR, ACAA2, ACADM, ACAT1, ACAT2, ACBD3, ACIN1, ACO2, ACOT1, ACP1, ACTA2, ACTB, ACTC1, ACTL6A, ACTN1, ACTN4, ACTR1A, ACTR1B, ACTR2, ADAMTSL2, ADD1, ADISSP, ADNP, ADSS2, AFF4, AHCY, AHCYL1, AHCYL2, AHNAK, AIDA, AIFM1, AIMP1, AIP, AK2, AKAP12, AKAP17A, AKR7A2, ALDH18A1, ALDH1B1, ALDH2, ALDH4A1, ALDH7A1, ALDOA, ANP32A, ANP32B, ANP32E, ANXA11, ANXA2, ANXA5, ANXA6, AP3B1, AP3D1, AP3M1, AP3S1, APIP, APOBEC3C, AQR, ARF1, ARF5, ARG1, ARGLU1, ARHGDIA, ARID1B, ARID4A, ARID4B, ARK2N, ARL2, ARL6IP4, ASNS, ATAD3A, ATAD3C, ATE1, ATF7IP, ATIC, ATP5F1A, ATP5F1B, ATP5IF1, ATP5PD, ATP5PF, ATP5PO, ATRX, ATXN2, AZGP1, BAG3, BAG4, BAHCC1, BANF1, BASP1, BAX, BCCIP, BCKDHA, BCLAF1, BLMH, BLOC1S3, BOLA2B, BOP1, BRD2, BRD3, BRD3OS, BRD4, BRMS1, BRMS1L, BRPF1, BTF3, BTF3L4, BUB3, BUD13, BZW2, C11orf58, C12orf43, C12orf57, C15orf40, C1QBP, C1orf35, C1orf52, C2orf68, C3, CAAP1, CACTIN, CACYBP, CAD, CALM2, CALML5, CALR, CALU, CAND1, CANX, CAPNS1, CAPZA1, CAPZA2, CAPZB, CARHSP1, CASK, CASP14, CAST, CBFB, CBLL1, CBR1, CBX1, CBX2, CBX3, CBX4, CBX5, CC2D1A, CC2D2B, CCAR2, CCDC43, CCDC50, CCK, CCNK, CCNT1, CCS, CCT2, CCT3, CCT4, CCT5, CCT6A, CCT7, CCT8, CDC37, CDC42BPA, CDC5L, CDK1, CDK11B, CDK12, CDK5, CDK5RAP1, CDK9, CDS2, CDSN, CDV3, CEBPZ, CELF1, CENPF, CENPH, CENPV, CETN2, CFAP20, CFDP1, CFL1, CHCHD4, CHD1, CHD4, CHD8, CHERP, CHID1, CHORDC1, CHP1, CHTOP, CIC, CIRBP, CIRSR, CIZ1, CKB, CKMT1A, CLASP2, CLASRP, CLIC1, CLINT1, CLNS1A, CLPX, CLTA, CLTB, CLTC, CMPK1, CNBP, CNDP2, CNOT3, CNP, CNPY2, COA6, COIL, COL18A1, COL4A1, COL4A2, COMMD3-BMI1, COQ3, COX17, COX6B1, COXFA4, CPOX, CPSF1, CPSF2, CPSF3, CPSF4, CPSF6, CPSF7, CPVL, CREB5, CRKL, CS, CSE1L, CSNK2A1, CSNK2A2, CSNK2B, CSTA, CSTB, CSTF2, CTH, CTNND1, CTPS1, CTSB, CTSC, CTSD, CTSZ, CTTN, CUL3, CUL4B, CUTA, CWC15, CWC27, CWF19L2, CYB5R3, DARS1, DBN1, DBNL, DCAF16, DCAF7, DCD, DCP1A, DCP2, DCTN1, DCTN2, DCTN4, DCTN6, DCTPP1, DCXR, DDB1, DDX1, DDX10, DDX17, DDX19B, DDX39B, DDX3X, DDX41, DDX42, DDX46, DDX5, DEK, DENR, DERA, DFFA, DGKZ, DHX15, DHX16, DHX35, DHX38, DHX8, DHX9, DIDO1, DIP2A, DIP2B, DKC1, DLAT, DLD, DLST, DNAJA1, DNAJA2, DNAJB1, DNAJB11, DNAJB6, DNAJC10, DNAJC21, DNAJC8, DNAJC9, DNM1L, DPF2, DPY30, DPYSL2, DPYSL3, DR1, DRAP1, DROSHA, DSG1, DSG2, DSP, DTD1, DUT, DVL2, DYNC1H1, DYNC1I2, DYNC1LI1, DYNC1LI2, DYNLL1, DYNLL2, DYNLRB1, ECH1, ECHDC1, ECHS1, ECI1, EDEM3, EDF1, EEA1, EED, EEF1A1, EEF1A2, EEF1B2, EEF1D, EEF1E1, EEF1G, EEF2, EFHD1, EFTUD2, EIF1, EIF1AD, EIF1AX, EIF2S1, EIF2S2, EIF3A, EIF3B, EIF3C, EIF3D, EIF3E, EIF3F, EIF3G, EIF3H, EIF3I, EIF3L, EIF3M, EIF4A1, EIF4A2, EIF4A3, EIF4B, EIF4EBP1, EIF4H, EIF5, EIF5A, EIF5B, EIF6, ELAVL1, ELL, ELOA, ELOB, ELOC, ELOF1, EMD, ENAH, ENO1, ENO2, ENY2, EPB41L2, EPRS1, ERC1, ERH, ERICH1, ERLIN2, ERP29, ERP44, ESD, ESF1, ETFA, ETFB, EWSR1, EZR, FAM120A, FAM133B, FAM50A, FARS2, FASN, FBL, FBN1, FBN2, FBXL19, FBXO22, FBXO3, FECH, FERMT2, FH, FIP1L1, FKBP4, FLNA, FLNB, FOXC1, FRA10AC1, FTSJ3, FUBP1, FUBP3, FUCA1, FUCA2, FUS, GALC, GALK1, GANAB, GAPDH, GART, GATA6, GATAD2B, GCFC2, GCN1, GDI2, GGCT, GGH, GIGYF2, GLO1, GLOD4, GLUD1, GLYR1, GM2A, GNAS, GNB1, GNL1, GOLGB1, GOT1, GOT2, GPALPP1, GPATCH1, GPATCH2, GPATCH8, GPBP1, GPI, GPKOW, GPRASP2, GPX1, GPX4, GRHPR, GRN, GRWD1, GSN, GSPT1, GSR, GSTO1, GSTP1, GSTZ1, GTF2A1, GTF2A2, GTF2E1, GTF2E2, GTF2F1, GTF2F2, GYG1, H1-10, H1-2, H2AC11, H2AC18, H2AC6, H2AX, H2AZ1, H2BC17, H2BC18, H3C14, H3C7, H4C16, HADH, HADHA, HADHB, HAGH, HAX1, HCFC1, HDAC1, HDAC2, HDGF, HDGFL2, HDGFL3, HEXB, HEXIM1, HIBADH, HIBCH, HIRIP3, HMGA1, HMGA2, HMGB1, HMGB2, HMGB3, HMGN5, HMGXB4, HMOX2, HNRNPA0, HNRNPA1, HNRNPA2B1, HNRNPA3, HNRNPAB, HNRNPC, HNRNPD, HNRNPDL, HNRNPF, HNRNPH2, HNRNPH3, HNRNPK, HNRNPLL, HNRNPM, HNRNPR, HNRNPU, HNRNPUL1, HP1BP3, HPRT1, HSBP1, HSD17B10, HSP90AA1, HSP90AB1, HSP90B1, HSPA1B, HSPA2, HSPA4, HSPA4L, HSPA8, HSPA9, HSPB1, HSPD1, HSPE1, HSPG2, HSPH1, HTATSF1, HYOU1, IARS1, IARS2, IBA57, IDE, IDH1, IDH3A, IDH3B, IFRD1, IFT27, IGBP1, IGF2BP1, IK, ILF3, IMPDH2, INA, ING2, INTS3, IP6K1, IPO5, IPO7, IRS4, ISOC2, ITPA, JMJD6, JPT1, JUN, JUP, KARS1, KAT7, KATNB1, KCMF1, KCTD12, KCTD15, KDM3B, KGD4, KHDRBS1, KHSRP, KLC1, KLHDC4, KNOP1, KPNA1, KPNA2, KPNA3, KPNB1, KPRP, KRI1, KTN1, LAGE3, LAMA1, LAMA2, LAMA3, LAMA4, LAMB1, LAMB2, LAMC1, LARP1, LARS1, LBR, LCP1, LDHA, LDHB, LENG8, LGALS3BP, LGMN, LIMK2, LIN7A, LKAAEAR1, LMNB1, LOC102724023, LOC102724594, LRP1, LRRC47, LRRFIP1, LRWD1, LSG1, LSM2, LSR, LTA4H, LTV1, LUC7L, LUC7L2, LUC7L3, LYZ, MACROD1, MAGOH, MAK16, MANF, MAP1B, MAP4, MAPRE1, MARCKS, MAT2A, MAT2B, MAX, MAZ, MCAT, MCCC2, MCM2, MCM3, MCM4, MCM5, MCM6, MCTS1, MDH1, MDH2, MEAF6, MED1, MED4, MED9, METTL3, MFAP1, MGMT, MICU1, MIER1, MIF, MLLT11, MMP24OS, MRFAP1, MRPL12, MRPL40, MRPS35, MRTO4, MSH2, MSH6, MSI2, MSN, MSRB2, MTA2, MTHFD1, MTHFD2, MTPN, MTREX, MVP, MYH10, MYH11, MYH14, MYH9, MYL12A, MYL12B, MYL6, MYL6B, MYO1B, MYO1C, MYO1D, MYO1E, MYO5A, MYO6, NAA10, NAA15, NABP2, NACA, NACA2, NAF1, NAMPT, NANS, NAP1L1, NARS1, NASP, NAXE, NCBP1, NCBP2, NCBP3, NCOA5, NDUFA5, NDUFA8, NDUFS2, NDUFS3, NEBL, NEFL, NEFM, NELFB, NELFCD, NELFE, NEMF, NGDN, NHERF1, NID1, NID2, NIF3L1, NIPSNAP1, NIPSNAP2, NIT1, NKAP, NKAPD1, NKTR, NME1, NME1-NME2, NMT1, NOC4L, NOL10, NOLC1, NONO, NOP10, NOP56, NOP58, NOPCHAP1, NPEPPS, NPM1, NRDE2, NSF, NSFL1C, NSRP1, NSUN2, NT5DC2, NTPCR, NUBP1, NUBP2, NUCKS1, NUCLEOLIN, NUDC, NUDT21, NUDT5, NUFIP2, NUMA1, NUP133, NUP160, NUP210, NUP214, NUP93, OAT, OCLN, OGDH, OLA1, OXCT1, P3H1, P4HA1, P4HA2, P4HB, PA2G4, PABIR2, PABPC1, PABPC4, PACSIN2, PAGR1, PAPOLA, PAPSS1, PARK7, PARP1, PARS2, PAWR, PAXBP1, PBX2, PCBP1, PCBP2, PCBP3, PCID2, PCK2, PCMT1, PCNA, PCNP, PCNT, PDAP1, PDCD10, PDCD4, PDCD5, PDCD6, PDCD6IP, PDHB, PDIA3, PDIA4, PDIA6, PDK1, PDK3, PDS5B, PDXDC1, PEBP1, PEF1, PELO, PEPD, PES1, PEX19, PFDN6, PFKL, PFN1, PFN2, PGAM1, PGD, PGK1, PGRMC1, PHAX, PHB2, PHF21B, PHF23, PHF5A, PHF6, PHGDH, PHIP, PHRF1, PI3, PIH1D1, PIN1, PIN4, PIP4K2A, PIP4K2B, PITHD1, PKM, PLEC, PLOD1, PLOD3, PLS3, PMPCA, PMPCB, PNISR, PNN, PNP, POLD2, POLD3, POLDIP2, POLE3, POLR1C, POLR1F, POLR2E, PPA1, PPA2, PPAN-P2RY11, PPIA, PPIB, PPIF, PPIG, PPIH, PPIL3, PPIL4, PPM1G, PPP1CB, PPP1R11, PPP1R12A, PPP1R2, PPP1R7, PPP1R8, PPP2CA, PPP2R1A, PPP2R2A, PPP2R2D, PPP5C, PPP6R1, PPT1, PQBP1, PRDX1, PRDX2, PRDX3, PRDX4, PRDX5, PRDX6, PREP, PRKAR2A, PRKAR2B, PRKCSH, PRKDC, PRKRIP1, PRMT1, PRMT5, PROM1, PRP4K, PRPF38A, PRPF38B, PRPF4, PRPF40A, PRPF6, PRPF8, PRPS1, PRPSAP2, PRRC2A, PSAP, PSAT1, PSIP1, PSMA1, PSMA3, PSMA5, PSMA7, PSMB1, PSMB2, PSMB5, PSMB6, PSMC1, PSMC2, PSMC3, PSMC4, PSMC6, PSMD10, PSMD13, PSMD2, PSME1, PSME3, PSME3IP1, PSPC1, PTBP1, PTGES3, PTMA, PTPN11, PUF60, PUS1, PYCR1, PYGL, QTRT2, RAB1B, RABL6, RACK1, RAD23A, RAD23B, RANBP1, RANBP3, RAVER1, RBBP4, RBBP6, RBBP7, RBFA, RBM10, RBM12, RBM14, RBM14-RBM4, RBM15, RBM17, RBM19, RBM20, RBM22, RBM23, RBM25, RBM26, RBM27, RBM3, RBM39, RBM4B, RBM8A, RBMS1, RBMX, RBMX2, RCC1, RCC2, RCN1, RCN2, RCOR1, RDX, REPS1, RIF1, RING1, RIOK1, RIOK2, RNASET2, RNF111, RNF113A, RNF130, RNF2, RNF41, RNPS1, RO60, RP9, RPA1, RPA3, RPL10, RPL10A, RPL11, RPL12, RPL13, RPL14, RPL15, RPL17-C18orf32, RPL18, RPL18A, RPL19, RPL21, RPL22, RPL23, RPL23A, RPL24, RPL26, RPL27, RPL29, RPL3, RPL30, RPL31, RPL38, RPL4, RPL5, RPL6, RPL7A, RPL8, RPL9, RPLP0, RPLP1, RPLP2, RPN2, RPS11, RPS12, RPS14, RPS15, RPS16, RPS17, RPS19, RPS2, RPS21, RPS23, RPS28, RPS3, RPS3A, RPS4X, RPS5, RPS6KA1, RPS6KA3, RPS8, RPSA, RREB1, RRM1, RRM2, RRP1B, RSL1D1, RSRC1, RSRC2, RTCA, RTCB, RTF1, RTN4, RTRAF, RUVBL1, RUVBL2, RYBP, S100A11, S100A7, S100A8, S100A9, SACK1E, SACK1G, SAE1, SAFB, SAP130, SAP30, SAP30BP, SAP30L, SARS2, SART1, SART3, SBNO1, SBSN, SCAF11, SCAF4, SCAF8, SCFD1, SCN3A, SDAD1, SDE2, SDHA, SDHB, SEC23A, SEC24C, SEC63, SELENOH, SEPHS1, SERBP1, SERPINB12, SERPINB3, SERPINB4, SERPINB6, SERPINH1, SET, SF3B1, SF3B2, SF3B3, SF3B4, SF3B5, SFPQ, SFSWAP, SHMT2, SIN3A, SIN3B, SINHCAF, SKIC8, SKP1, SLBP, SLC25A3, SLC25A5, SLC25A6, SLC3A2, SLC4A1AP, SLIT2, SLTM, SLU7, SMARCA5, SMARCC1, SMARCC2, SMARCD2, SMC4, SMG6, SMN2, SMU1, SNIP1, SNRNP200, SNRNP27, SNRNP40, SNRNP70, SNRPA, SNRPC, SNRPD1, SNRPD2, SNRPD3, SNRPE, SNRPF, SNRPG, SNRPN, SNW1, SOD1, SOD2, SON, SORBS3, SPRYD7, SPTAN1, SPTBN1, SPTBN2, SREK1, SREK1IP1, SRP9, SRPK1, SRRM1, SRRM2, SRRT, SRSF1, SRSF10, SRSF2, SRSF3, SRSF4, SRSF5, SRSF6, SRSF7, SRSF9, SS18, SSB, SSBP1, SSRP1, ST13, STEEP1, STIM1, STIP1, STK24, STK26, STK4, STMN1, STOML2, STRAP, STRN, SUB1, SUCLG1, SUCLG2, SUDS3, SULT1A1, SUMO2, SUPT16H, SUPT4H1, SUPT5H, SYAP1, SYMPK, SYNCRIP, TACO1, TAF10, TAF15, TAF2, TAF4, TAF7, TAF8, TAF9, TAGLN2, TAOK2, TARDBP, TARS1, TBC1D10B, TCEAL2, TCOF1, TCP1, TDP1, TES, TFAM, TFIP11, TGM3, THAP12, THOC2, THOC6, THRAP3, TIA1, TIMM13, TIMM44, TIMM50, TJP1, TJP2, TKT, TLN1, TMA16, TMEM222, TMLHE, TMOD1, TMOD2, TMOD3, TMPO, TMX1, TNIK, TNRC18, TOM1, TOP1, TOP2A, TOP2B, TP53BP1, TPD52, TPI1, TPM1, TPM3, TPM4, TPP1, TPR, TPT1, TRA2A, TRA2B, TRAP1, TRAPPC4, TRIM28, TRIP13, TRIP6, TRIR, TRMT10A, TRMT112, TRMU, TSR1, TSR2, TSR3, TTC14, TTI1, TUBA1A, TUBA1B, TUBA1C, TUBA8, TUBAL3, TUBB, TUBB2A, TUBB2B, TUBB3, TUBB4A, TUBB4B, TUBB6, TUBB8, TUBG1, TUFM, TWSG1, TXN, TXNDC12, TXNDC5, TXNRD1, U2AF2, U2SURP, UBA2, UBAP2L, UBE2E1, UBE2E2, UBE2O, UBE2Z, UBP1, UBQLN1, UBQLN2, UBR4, UBTF, UBXN1, UBXN7, UGGT1, USP11, USP14, UTP25, VAT1, VBP1, VCL, VCP, VIM, VPS4A, VPS4B, VRK3, WARS1, WBP11, WBP4, WDR12, WDR33, WDR44, WDR70, WDR77, WDR82, WDR83, WNK1, WNT7B, WTAP, XAB2, XPO1, XRCC1, XRCC5, XRCC6, XRN2, YARS1, YBX1, YBX3, YLPM1, YPEL5, YTHDC1, YTHDF2, YWHAB, YWHAE, YWHAG, YWHAH, YWHAQ, YWHAZ, ZC3H13, ZC3H18, ZC3H4, ZCCHC17, ZCCHC8, ZCRB1, ZFP36L2, ZNF207, ZNF24, ZNF326, ZNF574, ZNF672, ZNF768, ZRANB2, ZYX

Column: media-2.xlsx-SAP130-TABLE_S2M
Genes (1353): AASDH, AASS, AATF, ABCF1, ABHD12, ABHD14B, ACAA2, ACADM, ACADSB, ACAT1, ACAT2, ACBD3, ACIN1, ACO2, ACOT8, ACTA2, ACTB, ACTC1, ACTL6A, ACTN1, ACTN4, ACTR1A, ACTR1B, ACTR2, ADAMTSL2, ADD1, ADISSP, ADNP, ADSS2, AFF4, AFG2A, AFG2B, AGRN, AHCYL1, AHCYL2, AHNAK, AIDA, AIFM1, AIMP1, AIP, AKAP12, AKAP17A, AKAP8, AKAP8L, ALDH18A1, ALDH1B1, ALDH2, ALDH7A1, ALDOA, ANKHD1, ANP32A, ANP32B, ANP32E, ANXA2, ANXA5, ANXA6, AP3B1, AP3D1, AP3M1, AP3S1, APIP, APOA1, AQR, ARAF, ARF1, ARF5, ARG1, ARHGDIA, ARID4A, ARID4B, ARK2N, ARL1, ARL2, ARL6IP4, ARMC6, ASNS, ATAD2B, ATE1, ATG2B, ATIC, ATP2A2, ATP5F1A, ATP5F1B, ATP5F1C, ATP5IF1, ATP5PD, ATRX, ATXN2, AUP1, AURKB, BAG2, BAG3, BAG4, BAHCC1, BASP1, BAX, BCAS3, BCCIP, BCKDHA, BCLAF1, BLMH, BLOC1S3, BOLA2B, BOP1, BRD2, BRD3, BRD3OS, BRD4, BRD9, BRMS1, BRMS1L, BRPF1, BTF3, BTF3L4, BUD13, BZW2, C11orf58, C12orf43, C12orf57, C1QBP, C1orf35, C1orf52, C2orf68, C3, CAAP1, CACTIN, CACYBP, CAD, CALM2, CALML5, CALR, CALU, CAND1, CANX, CAPNS1, CAPZA1, CAPZA2, CAPZB, CARHSP1, CAT, CBFB, CBLL1, CBX1, CBX2, CBX3, CBX4, CBX5, CC2D1A, CC2D2B, CCAR1, CCDC43, CCDC47, CCNK, CCNT1, CCT2, CCT4, CCT5, CCT6A, CCT7, CCT8, CDC37, CDC42BPA, CDC42EP1, CDH2, CDK1, CDK11B, CDK12, CDK5, CDV3, CEBPZ, CENPF, CEP78, CETN2, CFAP20, CFDP1, CFL1, CHCHD4, CHD1, CHD4, CHD8, CHP1, CHTOP, CIAO1, CIRBP, CIRSR, CIZ1, CKB, CKMT1A, CLASP2, CLASRP, CLINT1, CLNS1A, CLPX, CLRN1, CLTA, CLTB, CLTC, CNBP, CNP, COA6, COIL, COL18A1, COL4A1, COL4A2, COL4A5, COMMD3-BMI1, COPA, COPB1, COPZ1, COQ8B, COXFA4, CPNE3, CPSF1, CPSF2, CPSF3, CPSF4, CPSF6, CPSF7, CPVL, CREB5, CRKL, CRTC2, CS, CSE1L, CSNK2A1, CSNK2A2, CSNK2B, CSTA, CSTB, CSTF2, CTCF, CTH, CTNNB1, CTNND1, CTPS1, CTSB, CTSC, CTTN, CUL4B, CUTA, CWC15, CWC27, CWF19L2, DARS1, DBN1, DCAF16, DCAF7, DCD, DCP1A, DCP2, DCTN1, DCTN2, DCTPP1, DCXR, DDB1, DDX1, DDX10, DDX17, DDX19B, DDX21, DDX39B, DDX3X, DDX41, DDX42, DDX46, DEK, DENR, DFFA, DGKZ, DHX15, DHX16, DHX38, DHX8, DHX9, DIDO1, DIMT1, DIP2A, DKC1, DLAT, DLD, DLST, DNAJA1, DNAJA2, DNAJB11, DNAJB6, DNAJC10, DNAJC16, DNAJC21, DNAJC8, DNAJC9, DPF2, DPY30, DPYSL2, DR1, DRAP1, DROSHA, DSC1, DSG1, DSG2, DSP, DTD1, DUT, DVL2, DVL3, DYNC1H1, DYNC1I2, DYNC1LI1, DYNC1LI2, DYNLL1, DYNLL2, DYNLRB1, ECH1, ECHDC1, ECHS1, ECI1, EDEM3, EDF1, EED, EEF1A1, EEF1A2, EEF1B2, EEF1D, EEF1E1, EEF1G, EEF2, EFTUD2, EGFL7, EIF1, EIF1AD, EIF1AX, EIF2B3, EIF2B4, EIF2B5, EIF2S1, EIF2S2, EIF3A, EIF3B, EIF3C, EIF3D, EIF3E, EIF3F, EIF3G, EIF3H, EIF3I, EIF3L, EIF3M, EIF4A1, EIF4A2, EIF4A3, EIF4B, EIF4EBP1, EIF4H, EIF5, EIF5A, EIF5B, ELAVL1, ELL, ELOA, ELOB, ELOC, ELOF1, EMD, EMILIN3, ENAH, ENO1, EPB41L2, EPB41L5, EPPK1, EPRS1, ERAL1, ERAP1, ERC1, ERH, ERICH1, ERLEC1, ERP29, ERP44, ESF1, ETFA, ETFB, EXOC1, EZR, FAM120A, FAM133B, FAM221A, FAM50A, FARSA, FASN, FBL, FBN1, FBN2, FBN3, FBXO3, FH, FIP1L1, FKBP4, FKBP8, FLNA, FLNB, FN3KRP, FOXC1, FOXK1, FOXK2, FRA10AC1, FREM2, FTSJ3, FUBP1, FUBP3, FUCA1, FUCA2, GAA, GALC, GALK1, GANAB, GAPDH, GARRE1, GART, GATA6, GATAD2B, GCAT, GCFC2, GCN1, GDI2, GGCT, GGH, GIGYF2, GLA, GLO1, GLOD4, GLRX5, GLYR1, GNB1, GNL1, GNL3, GOLGB1, GOT2, GPALPP1, GPATCH1, GPATCH2, GPATCH8, GPBP1, GPHN, GPI, GPKOW, GPN1, GPRASP2, GPX1, GPX4, GRHPR, GRN, GRWD1, GSN, GSPT1, GSR, GSTO1, GSTP1, GTF2A1, GTF2E2, GTF2F1, GTF2F2, GYG1, H1-10, H1-2, H2AC11, H2AC18, H2AC6, H2AX, H2AZ1, H2BC17, H2BC18, H3-3B, H3C14, H3C7, H4C16, HACL2, HADH, HAGH, HAT1, HAX1, HBA1, HBP1, HCFC1, HDAC1, HDAC2, HDGF, HDGFL2, HDGFL3, HELZ, HEXIM1, HIBADH, HIRIP3, HMGA1, HMGA2, HMGB1, HMGB2, HMGB3, HMGN5, HMGXB4, HNRNPA0, HNRNPA1, HNRNPA2B1, HNRNPA3, HNRNPAB, HNRNPC, HNRNPD, HNRNPDL, HNRNPF, HNRNPH2, HNRNPH3, HNRNPK, HNRNPLL, HNRNPM, HNRNPU, HNRNPUL1, HNRNPUL2, HP1BP3, HPD, HPRT1, HSBP1, HSD17B10, HSD17B12, HSP90AA1, HSP90AB1, HSP90B1, HSPA12A, HSPA1B, HSPA1L, HSPA2, HSPA4, HSPA4L, HSPA6, HSPA8, HSPA9, HSPB1, HSPD1, HSPE1, HSPG2, HSPH1, HTATSF1, HUWE1, HYOU1, IARS2, IBA57, IDH2, IDH3A, IDH3B, IFRD1, IGBP1, IGF2BP1, IGF2BP3, ILF3, IMPDH2, INA, ING1, ING2, INTS3, IPO4, IPO5, IPO7, IPO8, IPO9, IQGAP2, IRS4, ISOC2, ISYNA1, ITPR3, IWS1, JMJD6, JPT1, JUP, KAT7, KATNB1, KCMF1, KCTD15, KDM1A, KDM3B, KHSRP, KLHDC4, KNOP1, KPNA2, KPNA3, KPNA4, KPNB1, KPRP, KRI1, KTN1, LAMA1, LAMA2, LAMA3, LAMA4, LAMA5, LAMB1, LAMB2, LAMC1, LARP1, LARP7, LARS1, LBR, LDHA, LDHB, LENG8, LGALS3BP, LGMN, LIMK2, LKAAEAR1, LLGL1, LMNB1, LMNB2, LOC102724594, LRPPRC, LRRC47, LRRC59, LSG1, LSM2, LTA4H, LTN1, LTV1, LUC7L, LUC7L2, LUC7L3, LZTS2, MACROD1, MACROH2A2, MAGOH, MANF, MAP1B, MAP4, MAPRE1, MARCKS, MAT2A, MAX, MBD4, MCCC2, MCM2, MCM3, MCM4, MCM5, MCM6, MCM7, MCTS1, MDH1, MDH2, MDN1, MEAF6, MED1, MED4, METTL26, METTL3, MFAP1, MICOS13, MICU2, MIER1, MIF, MLLT11, MMP24OS, MMS19, MRFAP1, MRPL10, MRPS26, MRPS35, MRTO4, MSH2, MSH6, MSI1, MSI2, MSN, MSRB2, MTCL1, MTCL2, MTHFD1, MTHFD2, MTPAP, MTPN, MTRES1, MTREX, MYBBP1A, MYH10, MYH11, MYH14, MYH9, MYL12A, MYL12B, MYL6, MYL6B, MYO1B, MYO1C, MYO1D, MYO1E, MYO5A, MYO5B, MYO6, NAA10, NAA15, NACA, NACA2, NAF1, NAMPT, NAP1L1, NARS1, NASP, NAXE, NCAPH, NCBP1, NCBP2, NCBP3, NCCRP1, NCOA5, NDUFA8, NDUFAF3, NDUFS2, NDUFS3, NEFL, NEFM, NELFB, NELFCD, NELFE, NFAT5, NFYB, NGDN, NHERF1, NID1, NID2, NIPSNAP1, NIPSNAP2, NIT1, NKAP, NKAPD1, NKTR, NLRP1, NME1, NME1-NME2, NME3, NMT1, NOC3L, NOC4L, NOL10, NOLC1, NONO, NOP56, NOP58, NOPCHAP1, NPM1, NRDE2, NSF, NSRP1, NSUN2, NT5DC2, NTPCR, NUBP2, NUCKS1, NUCLEOLIN, NUDC, NUDT21, NUDT5, NUFIP2, NUMA1, NUP133, NUP160, NUP188, NUP205, NUP210, NUP214, NUP62, NUP93, OAT, OBI1, OCLN, OLA1, OSBPL10, P3H1, P4HA1, P4HA2, P4HB, PA2G4, PABIR2, PABPC1, PABPC4, PACSIN2, PAF1, PAGR1, PANK4, PAPOLA, PAPSS1, PARK7, PARP1, PARS2, PAWR, PAXBP1, PCBP1, PCBP2, PCBP3, PCID2, PCK2, PCM1, PCMT1, PCNA, PCNT, PDAP1, PDCD10, PDCD4, PDCD6, PDHB, PDIA3, PDIA4, PDIA6, PDK1, PDK3, PDLIM5, PDS5B, PEF1, PELO, PELP1, PEPD, PES1, PEX19, PFAS, PFKL, PFKM, PFKP, PFN1, PFN2, PGAM1, PGD, PGK1, PHAX, PHB2, PHF10, PHF23, PHF5A, PHF6, PHGDH, PHIP, PIH1D1, PIN1, PIP4K2A, PIP4K2B, PITHD1, PITRM1, PKM, PKP2, PKP4, PLAA, PLEC, PLOD1, PLOD3, PLS3, PNN, PNP, POLD2, POLD3, POLDIP2, POLR1F, POLR2A, POLR2B, POLR2E, PPA1, PPA2, PPAN-P2RY11, PPIA, PPIB, PPIF, PPIG, PPIH, PPIL3, PPIL4, PPM1G, PPP1R11, PPP1R12A, PPP1R2, PPP1R7, PPP1R8, PPP2CA, PPP2R1A, PPP2R2A, PPP6C, PPP6R1, PPP6R3, PPT1, PQBP1, PRDX1, PRDX2, PRDX3, PRDX4, PRDX5, PRDX6, PREB, PRKAG3, PRKAR2A, PRKAR2B, PRKCSH, PRKDC, PRKRIP1, PRMT1, PRMT5, PRP4K, PRPF38A, PRPF38B, PRPF39, PRPF40A, PRPF6, PRPF8, PRPS1, PRPSAP2, PRRC2A, PSAP, PSAT1, PSIP1, PSMA1, PSMA3, PSMA5, PSMA7, PSMB6, PSMC1, PSMC2, PSMC3, PSMC4, PSMC5, PSMC6, PSMD1, PSMD10, PSMD14, PSMD2, PSMD7, PSME3, PSME3IP1, PSPC1, PTBP1, PTGES3, PTMA, PTPN11, PUF60, PUS1, PYCR1, PYCR2, PYCR3, QRICH1, QSER1, RABL6, RACK1, RAD23A, RAD23B, RANBP1, RANBP3, RANGAP1, RAVER1, RBBP4, RBBP6, RBBP7, RBFA, RBFOX2, RBM10, RBM12, RBM14, RBM14-RBM4, RBM15, RBM17, RBM19, RBM22, RBM23, RBM25, RBM26, RBM27, RBM3, RBM39, RBM4B, RBM8A, RBMX, RBMX2, RCC2, RCN1, RCN2, RDX, RFC3, RFC5, RFX1, RHOT1, RIF1, RING1, RIOK1, RIOK2, RIOK3, RNASET2, RNF113A, RNF130, RNF2, RNF41, RNPS1, RO60, RP9, RPA1, RPA3, RPL10, RPL10A, RPL12, RPL13, RPL14, RPL15, RPL17-C18orf32, RPL18A, RPL21, RPL22, RPL22L1, RPL23, RPL23A, RPL24, RPL26, RPL27A, RPL29, RPL3, RPL30, RPL31, RPL37A, RPL38, RPL4, RPL5, RPL6, RPL7A, RPL8, RPL9, RPLP0, RPLP1, RPLP2, RPS11, RPS12, RPS14, RPS15, RPS16, RPS2, RPS21, RPS23, RPS24, RPS26, RPS28, RPS3, RPS3A, RPS4X, RPS6KA1, RPS6KA3, RPS8, RPSA, RPTOR, RRBP1, RREB1, RRM1, RRP1, RRP1B, RSRC1, RSRC2, RTCA, RTF1, RUVBL1, RUVBL2, RYBP, S100A11, S100A12, S100A7, S100A9, SACK1E, SACK1G, SAE1, SAFB, SAMHD1, SAP130, SAP30, SAP30BP, SAP30L, SARS2, SART1, SBNO1, SCAF1, SCAF4, SCAF8, SDAD1, SDE2, SDHA, SEC13, SEC16A, SEC24C, SEC63, SELENOH, SERBP1, SERPINB12, SERPINB6, SERPINH1, SET, SF3B1, SF3B2, SF3B3, SF3B4, SFPQ, SFSWAP, SHMT2, SIN3A, SIN3B, SINHCAF, SIPA1L1, SIRT1, SKIC8, SKP1, SLBP, SLC25A3, SLC25A5, SLC25A6, SLC3A2, SLC43A2, SLIT2, SLU7, SMARCA5, SMARCC1, SMC1A, SMC3, SMC4, SMG6, SNIP1, SNRNP200, SNRNP27, SNRNP40, SNRNP70, SNRPA, SNRPC, SNRPD1, SNRPD2, SNRPD3, SNRPE, SNRPF, SNRPG, SNRPN, SNW1, SOD1, SON, SP6, SPAG9, SPC24, SPINT2, SPOP, SPTAN1, SPTBN1, SPTBN2, SPTLC1, SQOR, SQSTM1, SREK1, SREK1IP1, SRP19, SRP9, SRPK1, SRPRB, SRRM1, SRRM2, SRRT, SRSF1, SRSF10, SRSF2, SRSF3, SRSF4, SRSF5, SRSF6, SRSF7, SRSF9, SS18, SSB, SSBP1, SSRP1, ST13, STEEP1, STIP1, STK24, STK26, STMN1, STOML2, STRAP, STUB1, SUB1, SUCLA2, SUCLG1, SUCLG2, SUDS3, SUMO2, SUPT16H, SUPT4H1, SUPT5H, SV2A, SYMPK, SYNCRIP, TACO1, TAF10, TAF15, TAF2, TAF4, TAF8, TAF9, TAOK2, TARDBP, TBC1D10B, TBC1D15, TBC1D9B, TBCD, TCEAL2, TCOF1, TCP1, TDP1, TFAM, TFIP11, TGM3, THAP12, THOC2, THRAP3, THSD4, TIMM13, TIMM44, TIMM50, TJP1, TKT, TMA16, TMEM165, TMEM222, TMLHE, TMOD1, TMOD2, TMOD3, TMPO, TMT1A, TMX3, TNIK, TNRC18, TOM1, TOP1, TOP2A, TOP2B, TOR1AIP2, TP53BP1, TP73, TPI1, TPM1, TPM3, TPM4, TPP1, TPR, TRA2A, TRA2B, TRAP1, TRAPPC4, TRIM27, TRIM28, TRIP13, TRIP6, TRIR, TRMT10A, TRMT112, TRMT2A, TSPYL1, TSR1, TSR2, TSR3, TTC14, TTI1, TUBA1A, TUBA1B, TUBA1C, TUBA8, TUBAL3, TUBB, TUBB2A, TUBB2B, TUBB3, TUBB4A, TUBB4B, TUBB6, TUBB8, TUBG1, TUBGCP3, TUFM, TWSG1, TXN, TXNDC12, TXNRD1, U2AF2, U2SURP, UBA2, UBAP2L, UBE2E1, UBE2E2, UBE2O, UBE2Z, UBP1, UBQLN2, UBTF, UGGT1, UPF3B, USP11, USP30, UTP25, VAT1, VBP1, VCAN, VCP, VIM, VPS4A, VPS4B, VPS52, VRK3, WARS1, WBP11, WBP4, WDR12, WDR33, WDR44, WDR70, WDR75, WDR77, WDR82, WNT7B, WTAP, XPO1, XPO5, XPOT, XRCC1, XRCC5, XRCC6, YARS1, YBX1, YBX3, YLPM1, YPEL5, YTHDC1, YTHDF2, YWHAB, YWHAE, YWHAG, YWHAQ, YWHAZ, ZC3H13, ZC3H18, ZC3H4, ZCCHC14, ZCCHC17, ZCCHC8, ZNF207, ZNF227, ZNF24, ZNF326, ZNF428, ZNF460, ZNF512, ZNF541, ZNF574, ZNF628, ZNF672, ZNF696, ZNF749, ZNF768, ZRANB2, ZYX
